Paper: PMC12168422
Source: Rummagene, which extracts columns of genes from supplementary tables. Genes are given as human symbols even where the study used another organism, and not in the table's order.

Column: 40170_2025_Article_400.nxml-Table_2-Unnamed_1
Genes (8): BDNF, FGF2, HGF, IGFBP4, NRG1, SFRP1, TNFRSF11B, WNT5A

Column: 40170_2025_Article_400.nxml-Table_2-Unnamed_2
Genes (12): ERBB3, FZD5, FZD6, LRP5, LRP6, MET, RYK, SDC1, SDC4, SORT1, ST14, TNFSF10

Column: 40170_2025_400_MOESM7_ESM.pdf-0-WFDC2
Genes (67): ACAT2, AGR2, ALDH3A1, ANP32E, BIRC5, CCND1, CENPF, CKS2, DBI, DHCR24, DUSP6, FADS1, FDPS, FTL, G6PD, GAPDH, GCHFR, H2AZ1, H4C3, HMGB2, HMGCS1, HSBP1, JPT1, KPNA2, LDHA, LDLR, LSM5, MT2A, MUC1, MUC5B, NDUFS5, NDUFS6, NME1, NPC2, NQO1, OSMR, PCLAF, PKM, PRDX1, PSMA7, PTMA, PTTG1, RANBP1, RBM8A, RPA3, S100A2, SCD, SFN, SLC7A11, SLPI, SNRPB, SNRPF, SNRPG, SQLE, SRSF2, TIMP1, TK1, TMSB10, TOP2A, TPI1, TPX2, TUBA1B, TUBB4B, TXNDC17, UBE2S, WARS1, WWTR1
